Paper: PMC6911020
Source: Rummagene, which extracts columns of genes from supplementary tables. Genes are given as human symbols even where the study used another organism, and not in the table's order.

Column: 41467_2019_13651_MOESM6_ESM.xlsx-Figure_5-Unnamed_10; 41467_2019_13651_MOESM6_ESM.xlsx-S17-Figure_S17_-_A; 41467_2019_13651_MOESM6_ESM.xlsx-S19-Figure_S19; 41467_2019_13651_MOESM6_ESM.xlsx-S20-Figure_S20_-_A
Genes (10): BCL2L1, CCL2, CDKN1A, DAPK1, E2F1, IL6, MMP1, SMAD7, TERT, VEGFD
